Paper: PMC2754154
Gene lists read by software from the paper's tables and supplementary files (Rummagene). Names were converted to human gene symbols, whatever the organism studied; row order is not kept.

Column: v1.xml-Table_1-Locus
Genes (7): PARK7, PINK1, LRRK2, ATP13A2, PRKN, HTRA2, UCHL1
